Paper: PMC9149373
Source: Rummagene, which extracts columns of genes from supplementary tables. Genes are given as human symbols even where the study used another organism, and not in the table's order.

Column: fgene-13-902553.nxml--Gene
Caption: that 10 SNPs were significantly associated with Gallstone (FDR-P < 0.2, Figure 3A and **Table 1**)  Overall and subgroup analyses for SNPs which were significantly associated with gallstone (FDR-P < 0.2)mm bSLC4A5MUC4CFTRFTONPC1FXYD2ADCY2
Genes (6): CFTR NPC1 FTO MUC4 SLC4A5 ADCY2

Column: DataSheet2.xlsx-Supplementary_Table_1-Unnamed_4
Caption: Click here for additional data file
Genes (408): HMGCR IDI1 CCL5 NFKB1 APOM LDLR ACOX1 TGFBR1 PLSCR3 PPARA HMOX1 SLC27A2 SCAP CYP7B1 SLCO1B3 GSTP1 PRKAA2 GCKR APOL2 PNLIP SIRT1 ABCA13 CEL CD36 NFKBIA MYLIP FDFT1 SLC37A4 CYP11B1 GSTM1 NCOA1 APP LMF1 CNBP SST PLCE1 SHH TRERF1 CR1 POR MALRD1 FABP3 IL5 ESR1 ADRB1 SREBF1 MT3 MLNR MVK CDHR5 HNF4A PPARG DISP3 UGT1A10 STX12 ABCG2 SLC27A5 SLC4A5 CYP8B1 SC5D PNPLA3 EPHX1 NR1H4 XRCC3 AQP1 CLN6 AGTR1 IL6 SPINK1 MC4R OSBPL3 PON1 CTNNB1 MUC2 ACP5 ADCY4 UGT1A3 CCKAR ABCA5 GSTM3 PANK2 PSCA TMEM97 CYP2C9 APOBR XRCC1 MSR1 IL18 RAB3GAP1 SULT2A1 CYP1A1 CELA3B BLVRB HSD17B4 INS ACAA1 SEC24A SLC22A1 AQP9 APOE LRP6 VPS4B EBP CELA3A TNFSF4 GPIHBP1 NFKBIL1 NOD2 AKR1C4 ACADL MYH7B GPR39 SNX17 LEPR ABCC3 LIPC NCOR1 EGFR SCARF1 CH25H LSS ABCB4 MGMT MPO KRAS PLTP APOC2 ABCA12 IL4 DHCR24 LDLRAP1 HSD17B7 CYP46A1 ABCC4 ABCG1 TIMP2 SLC9A3 MTHFR VPS4A MTTP FABP4 SERPINA12 CYB5R3 ATP8B1 VCAM1 SLC51A GGPS1 ADRB3 SCTR ABCA2 HNF1A MSH2 VEGFA ATP1B1 DNMT3B SEC14L2 BLVRA ANXA6 LRP5 ABCB11 AR AMACR LCT CCNH NCEH1 AQP4 LAMTOR1 SCP2 FDPS STARD3 SOD1 G6PC1 CYP11B2 NCOA2 ARV1 OSBPL7 NPC2 FTO NHERF1 CUBN LRP8 DGAT2 APOA5 GSTT1 NR0B2 NOS2 APOC3 HPN SOAT1 HMGCS1 FGF1 MBTPS1 PCTP SQLE CAV3 CCR5 SOAT2 MLC1 CYP51A1 SLC2A1 OSBPL5 SCARB1 XBP1 ERLIN2 SYP NR1H3 CYP11A1 ADCY2 ACOT8 CYP39A1 MBTPS2 RXRA OSBPL8 ERLIN1 MIA2 PTGS2 SLC10A4 LCAT MVD MICA RORA HBB PCSK9 CYP7A1 ABCC2 APOB HSD11B1 ADRA2A GBA2 AACS TMEM18 MED13 SLC10A2 APOC1 APLP2 PGR CETP NOS3 SREBF2 SLCO1B1 IL1RN CTLA4 AQP8 ABCA1 AGT KCNH2 PMP2 CCK CYP17A1 IL1A RAD23B NR1D1 SLC10A5 BAAT ACADVL CCL3 TP53 PTCH1 NPC1L1 PIK3CA DHCR7 CFTR IL10 FECH ADIPOQ FABP1 MALL ACSM1 SOD2 MMP7 PMVK KCNN2 ADCY8 SLC4A2 ABCA7 EPHX2 CLU APOA4 CAT CD44 SCP2D1 SLC9A1 ACAA2 IL16 TLR4 TSPO2 SLC10A1 SMO ADCY7 ADCY5 APEX1 HBA1 GAB1 ABCB1 FGFR4 SLCO1A2 SLC22A8 RXRB TNF EGF INSIG2 ABCG8 APOA1 CD24 FXYD2 SLC10A6 INSIG1 MMP2 SMAD2 APOBEC1 ADCY1 SLC5A1 CAV1 UGT1A6 OSBPL2 LIPE CLN8 SLCO1C1 NR1H2 OSBP2 AKR1C1 BTC ACOX2 CEBPA ACSM3 MSMO1 APOL1 TM7SF2 INHBA SLC51B MCM6 APOA2 TTC39B APOF PRKAA1 CXCL8 NAT2 SLCO2B1 TSPO RNASEL STAR CA2 SLC4A4 AKR1D1 ABCG5 VIPR1 SLC10A3 LRP1 UGT1A1 MLN ALB CYP27A1 PEX2 NUS1 HDLBP G6PD CXCR2 SLC22A7 PRSS1 OSBPL1A NR5A2 PLA2G12B CYP1B1 SORL1 PROX1 PROM2 LBR OGG1 ADCY3 ABCG4 HMGCS2 TLR2 IL13 OSBPL10 SSTR5 LPL NPC1 IDI2 LEP MAF APOD UGT1A8 IFNG ADCY6 TGFB1 DCC MUC4 ANGPTL3 FABP6 NSDHL FDXR GNAS HSD3B7 FGF19 LRPAP1 FDX1 EHD1 PPARD LIPG TGFBR2 VLDLR MMP9 ADCY9 GPLD1 ERCC2 ESR2 PLA2G10 IL1B
